Gene lists read by software from the paper's tables and supplementary files (Rummagene). Names were converted to human gene symbols, whatever the organism studied; row order is not kept.

Genes (6): SOD2, FAS, LPL, PNPLA2, LIPE, GPX1
Column: antioxidants-11-01391.nxml--Gene
Caption: °C, 30 s at 60 °C. Primers for the target genes were characterized in **Table 2**  Primers used for real-time PCRSOD2GPX1FASPPARαLPLATGLHSLCPT-1β-actin

Paper: PMC9311513
